Gene lists read by software from the paper's tables and supplementary files (Rummagene). Names were converted to human gene symbols, whatever the organism studied; row order is not kept.

Genes (20): CCR7 CD163 CD177 CD19 CD1C CD4 CD80 CD86 CD8A CD8B CLEC10A HLA-DPB1 HLA-DQB1 HLA-DRA IL1B ITGAM ITGAX MRC1 MS4A1 NRP1
Column: ol-29-03-14887.nxml-Table_V-Biomarker

Paper: PMC11755229
